Paper: PMC12793767
Gene lists read by software from the paper's tables and supplementary files (Rummagene). Names were converted to human gene symbols, whatever the organism studied; row order is not kept.

Column: main.nxml-Table_3-Gene
Genes (18): SLC2A4 FABP3 SLC2A1 FABP1 SLC27A4 SLC38A1 LAT2 FABP4 SLC38A4 SLC2A3 TJP1 IL10 SLC27A2 SLC2A2 IL6 SLC38A2 CD36 SLC27A1
